Source: Rummagene, which extracts columns of genes from supplementary tables. Genes are given as human symbols even where the study used another organism, and not in the table's order.

Genes (11): BRCA2, KDR, CTNNB1, PTEN, GATA1, ARID1B, SRSF2, ARID1A, POLE, EPHB1, TP53
Column: fonc-13-1165538.pdf-6-Left-side_lesion

Genes (5): CTNNB1, KDR, ARID1B, ESR1, KMT2C
Column: fonc-13-1165538.pdf-6-Unnamed_0

Paper: PMC10353483
